Paper: PMC5891443
Gene lists read by software from the paper's tables and supplementary files (Rummagene). Names were converted to human gene symbols, whatever the organism studied; row order is not kept.

Column: 13321_2018_274_MOESM1_ESM.docx-1-Kinase
Caption: RosettaBackrub algorithm and performed re-docking of co-crystals into the corresponding five ensembles (Additional file **1**)  Additional file 1: Table S1. Re-docking of five ligands co-crystalized with CDK2 to the five RosettaBackrub generated CDK2 conformations. Table S2. RMSD values after re-docking of co-crystals into native structures. Table S3. The list of pdb ids of DFG-in and its corresponding DFG-out structures to perform docking in ABL1, BRAF, EGFR, FGFR4, and IGF1R. Table S4. The averaged docking values of DFG-in and its corresponding DFG-out structures. Table S5. The maximum docking values obtained among ensembles. Table S6. The docking results of ABL1 and EGFR using GOLD. Table S7. The docking results of ABL1 and EGFR using AutoDock Vina. Table S8. Comparison of docking scores and kinase activity data in ABL1 and EGFR. Table S9. Tanimoto coefficient scores between two drugs. Figure S1. Re-docking of imatinib and erlotinib in ABL1 and EGFR. Figure S2. The results of re-docking ligands on different DFG states
Genes (35): AAK1 ABL1 AKT1 BRAF BUB1 CAMK1 CDK8 CHEK1 CSK CSNK1D CSNK1E CSNK1G3 DAPK1 DAPK3 DDR1 DYRK1A EGFR FES FGFR1 FGFR4 GAK GSK3B ITK KDR KIT NEK7 NTRK2 PAK1 PAK4 PRKCA PRKCH PTK2B TBK1 TEK TYK2

Column: 13321_2018_274_MOESM1_ESM.docx-2-Kinase
Genes (5): ABL1 BRAF EGFR FGFR4 IGF1R
